Gene lists read by software from the paper's tables and supplementary files (Rummagene). Names were converted to human gene symbols, whatever the organism studied; row order is not kept.

Genes (8): C12orf57 C2 C3 C4A C5 C6 C7 C9
Column: Table2.xlsx-Sheet1-Supplementary_Table_S2_Summary_of_bin_marker_characteristics_in_the_RIL_population

Paper: PMC13808833
